Source: Rummagene, which extracts columns of genes from supplementary tables. Genes are given as human symbols even where the study used another organism, and not in the table's order.

Genes (38): ABCC1 AGTPBP1 AK2 APC BASP1 BCL2 CHST12 CPD ENTPD1 FOXK2 GAB1 GSK3B GSR HMGA1 HNRNPA1 IRAG1 IRAK1 LAIR1 MINK1 NLGN3 NRGN NUCLEOLIN PKM PLD3 RBM47 RPL3 RPL5 RPS2 RTL8A SPARC SPRING1 TIMP3 TLE3 TOR4A TPCN1 VMP1 YWHAQ ZNF516
Column: 12883_2025_4408_MOESM1_ESM.xlsx-Sheet1-Unnamed_3

Paper: PMC12465859
